Source: Rummagene, which extracts columns of genes from supplementary tables. Genes are given as human symbols even where the study used another organism, and not in the table's order.

Genes (6): DSP, RYR2, SCN5A, BAG3, TNNI3, PKP2
Column: v1.xml-Table_3-Unnamed_4

Paper: PMC5551973
